Paper: PMC5321577
Gene lists read by software from the paper's tables and supplementary files (Rummagene). Names were converted to human gene symbols, whatever the organism studied; row order is not kept.

Column: v1.xml-Table_2-Gene_Symbol
Genes (6): F8 ABCC5 DRC4 ADAM12 UQCC1 ANKHD1
